Gene lists read by software from the paper's tables and supplementary files (Rummagene). Names were converted to human gene symbols, whatever the organism studied; row order is not kept.

Genes (7): P2RY1, CCR2, CNR1, ADRB2, CCR9, FFAR1, C5AR1
Column: v1.xml-Table_2-Receptor

Genes (13): DRD4, CCR9, CXCR4, CCR2, DRD3, ADRB2, OPRK1, CCR5, OPRD1, P2RY1, DRD2, CNR2, CNR1
Column: v1.xml-Table_3-Unnamed_0

Paper: PMC10063373
